Paper: PMC8962575
Gene lists read by software from the paper's tables and supplementary files (Rummagene). Names were converted to human gene symbols, whatever the organism studied; row order is not kept.

Column: 12879_2022_7298_MOESM1_ESM.docx-0-PRRs
Caption: the donors, and peripheral blood mononuclear cells (PBMCs) were isolated by density gradient centrifugation [**1**]  Additional file 1: Table S1. The PRRs and whose SNPs
Genes (10): TLR6, TLR5, MBL2, TLR9, TLR3, CD209, TLR1, TLR4, PTX3, IL10
